Paper: PMC8658469
Source: Rummagene, which extracts columns of genes from supplementary tables. Genes are given as human symbols even where the study used another organism, and not in the table's order.

Column: ijms-22-13107.nxml--Unnamed_4
Caption: 7 non-detected proteins (corresponding to trypsin and keratin residues) and 36 identified protein spots (**Table 5**)  Identification of the 37 differentially expressed proteins of white muscle after 9 weeks of rBGH injection on gilthead sea bream juvenilesPYGMPGK1GAPDHLDHAENO1PKMALDOATPI1GAMTCKMHSPA5ATP5F1ATPM1
Genes (13): GAMT, ATP5F1A, HSPA5, LDHA, CKM, TPI1, TPM1, GAPDH, PGK1, PYGM, ENO1, ALDOA, PKM
